Paper: PMC6748102
Source: Rummagene, which extracts columns of genes from supplementary tables. Genes are given as human symbols even where the study used another organism, and not in the table's order.

Column: 41418_2018_205_MOESM7_ESM.xlsx-F-Gene
Caption: miRNAs deregulated between the different selection steps (for complete statistical analysis see Supplementary Table **S1A**)  Suppl. Table 1
Genes (2106): AAK1 ABCA13 ABCA2 ABCA3 ABCB8 ABCB9 ABCC1 ABCD1 ABCG4 ABHD2 ABHD8 ABLIM1 ABTB1 ABTB2 ACACB ACAN ACBD4 ACHE ACOT11 ACOX3 ACP2 ACSF3 ACTC1 ACTR1A ACVR1B ACVR2B ACVRL1 ADAM11 ADAMTS10 ADAMTS15 ADAMTS17 ADAMTS7 ADAP1 ADAR ADCY1 ADCY7 ADCY9 ADGRB1 ADGRG1 ADGRG2 ADGRL1 ADIRF ADRA2B ADRA2C AFF1 AFF2 AFG1L AGAP2 AGAP3 AGFG1 AGPAT3 AGTRAP AHDC1 AK5 AKAP13 AKT1S1 AKT2 ALDH1L2 ALDOA ALOX15B ALPG ALX4 AMBRA1 AMER1 AMFR AMIGO3 AMMECR1 AMOTL1 AMOTL2 AMZ1 ANAPC7 ANGPTL2 ANK1 ANKDD1A ANKLE1 ANKRD13B ANKRD16 ANKRD23 ANKRD40 ANKRD52 ANO8 ANP32A ANPEP AP1B1 AP2A2 AP3D1 AP5Z1 APBA2 APEX1 APLN APOA1 APOL4 APOL6 AQP2 AQP3 AR ARCN1 ARF5 ARFGAP1 ARHGAP1 ARHGAP19 ARHGAP23 ARHGAP26 ARHGAP35 ARHGAP39 ARHGAP44 ARHGAP6 ARHGEF12 ARHGEF17 ARHGEF18 ARHGEF4 ARID3B ARIH1 ARK2C ARL17A ARL4C ARL8A ARMC6 ARNT2 ARRB1 ARSD ARVCF ASB1 ASB6 ASB9 ASCL2 ASCL4 ASH1L ASIC1 ASIC2 ASIP ASPNAT ASXL2 ATAT1 ATCAY ATE1 ATF3 ATF6 ATF7 ATG12 ATG13 ATG4B ATG4D ATG5 ATG9A ATN1 ATP11A ATP13A1 ATP13A2 ATP1A3 ATP1B2 ATP2A3 ATP2B2 ATP2B3 ATP2B4 ATP5F1D ATP5IF1 ATP6AP1 ATP6V0C ATP6V0E2 ATP8B2 ATRN ATXN2L ATXN7L3 AXL B3GNT3 B3GNT6 B3GNT7 B4GALT2 BAALC BACE1 BACE2 BAG1 BAHCC1 BAIAP2 BAIAP2L2 BANP BARHL1 BAZ2A BBC3 BBLN BCAM BCAS3 BCAT2 BCKDK BCL11B BCL7A BCORL1 BCR BEGAIN BEND7 BET1L BGN BHLHE40 BICDL2 BICRA BICRAL BLOC1S3 BMF BMP1 BORCS8 BORCS8-MEF2B BRAP BRD2 BRK1 BRPF3 BRSK2 BSDC1 BSG BTBD2 BTBD7 BTBD9 BTG2 BTNL3 BUD31 C11orf87 C16orf96 C17orf107 C19orf25 C19orf47 C1QL1 C1QTNF1 C1RL C1orf198 C1orf21 C20orf203 C2CD4C C2orf72 C4orf36 C6orf141 C7orf25 C8orf58 C8orf82 CABLES1 CACNA1A CACNA1B CACNA1D CACNA2D2 CACNA2D4 CACNB1 CACNG4 CACNG5 CACNG7 CACNG8 CADM3 CADM4 CALB2 CALML6 CALN1 CALR CALY CAMK2A CAMK2B CAMK2N2 CAMKK1 CAMKK2 CAMSAP1 CAMTA2 CAPG CAPN1 CAPN15 CAPNS1 CARM1 CARMIL1 CASK CASTOR1 CATSPERG CAVIN1 CBFA2T3 CBL CBLN3 CBR1 CBX4 CBX6 CBX7 CC2D1A CCDC117 CCDC174 CCDC25 CCDC27 CCDC3 CCDC32 CCDC33 CCDC40 CCDC71L CCDC85C CCDC88C CCDC97 CCL17 CCND2 CCND3 CCNF CCSER2 CD180 CD276 CD300LB CD300LF CD34 CD37 CD5 CD52 CD74 CD93 CD99L2 CDA CDC42BPA CDC42BPB CDC42EP1 CDH22 CDH6 CDHR3 CDIP1 CDIPT CDK16 CDK17 CDK18 CDK20 CDK3 CDK5R1 CDK5R2 CDK6 CDKN1A CDON CEBPB CELF2 CELF3 CELF5 CELSR2 CELSR3 CEMIP CEND1 CENPB CENPM CEP170B CEP63 CERCAM CERK CERS1 CES2 CES3 CFL1 CFLAR CGGBP1 CHD1 CHD5 CHGA CHMP1A CHN1 CHP2 CHPF CHRM1 CHRNA2 CHRNA4 CHRNB2 CHST1 CHTF8 CILP CISD3 CITED2 CKAP5 CKM CLASP1 CLCF1 CLCN6 CLCN7 CLDN12 CLDN19 CLDN6 CLDN9 CLEC10A CLEC16A CLEC2L CLEC7A CLIP2 CLK2 CLMN CLOCK CLUH CLYBL CMIP CNBP CNIH2 CNNM4 CNOT3 CNTFR CNTNAP1 CNTNAP2 COBLL1 COL1A1 COL22A1 COL2A1 COL4A2 COL4A5 COL5A1 COL6A2 COPS7B COQ8B CORO1B CORO2A CORO6 CORO7 COTL1 CPEB3 CPLX1 CPLX2 CPTP CRACR2A CRB2 CRTAP CRTC1 CRX CRY2 CS CSDC2 CSMD2 CSNK1D CSNK1E CSNK1G1 CSNK1G2 CSPG4 CTCFL CTIF CTNNA1 CTNNBIP1 CTSA CTU1 CTXN1 CUEDC1 CUX1 CX3CL1 CXCL14 CXCR2 CYB561 CYP26B1 CYP2S1 CYP4F22 CYTH2 D2HGDH DAB2IP DAG1 DAGLA DBH DCAF15 DCAF8 DCHS1 DCTN1 DCX DDA1 DDR1 DDX31 DEF6 DEF8 DENND1A DENND4B DGAT1 DGCR2 DGCR8 DGKD DGKQ DGKZ DHDDS DHFR DHX37 DIDO1 DIO2 DIPK2B DIRAS1 DIS3 DISC1 DISP3 DLG2 DLG4 DLGAP1 DLK2 DLX2 DLX3 DMBX1 DMPK DMTN DMWD DNAAF8 DNAJB12 DNAJC15 DNAJC19 DNAJC5 DNM1 DOCK3 DOK4 DOK6 DOK7 DOT1L DPF1 DPPA4 DPY19L1 DPYSL2 DPYSL4 DPYSL5 DRC4 DRD4 DTNA DTX1 DTX3 DUOXA1 DUSP15 DUSP8 DVL1 DVL3 DYNC1I1 E2F1 E2F2 EBF2 EBF4 ECEL1 EDA EDAR EDC3 EDC4 EEF1A2 EEIG1 EEPD1 EFHD2 EFNA1 EFNA2 EFNA3 EFNB1 EGFLAM EGR3 EHD2 EHMT1 EIF4EBP1 EIF4G1 EIF5A EIF5AL1 ELAVL1 ELAVL3 ELF3 ELF4 ELFN1 ELFN2 ELL ELMOD3 ELOA ELOF1 EMC10 EMP2 EN1 ENC1 ENG ENTREP2 ENTREP3 EPB41L1 EPHA10 EPHA8 EPHB2 EPM2AIP1 EPN3 EPOP EPS15L1 ERCC6L ERF ERI3 ERMAP ERVFRD-1 ESAM ESPN ESRRA ESS2 ESYT1 ETV6 EVI5L EVX1 EXOC3L1 EXOC7 EXOSC5 EXTL1 EXTL3 F2R FAAP100 FAAP20 FABP7 FAM131A FAM133A FAM163A FAM163B FAM167B FAM168B FAM169A FAM174B FAM199X FAM219A FAM227A FAM229A FAM43A FAM43B FAM53B FAM78A FASN FAT3 FBRS FBRSL1 FBXL16 FBXL19 FBXL7 FBXO24 FBXO41 FBXO44 FBXO45 FBXO9 FBXW11 FCHSD1 FGD3 FGF11 FGFR1 FHIP2B FHIT FHL1 FHL3 FIMP1 FIZ1 FKBP2 FKBP5 FKBP8 FLI1 FLNA FLNC FLYWCH1 FMNL1 FMNL3 FMOD FN3KRP FNBP1L FNDC3B FOSB FOSL1 FOXE1 FOXE3 FOXK1 FOXN1 FOXN3 FOXO1 FOXO3 FOXO4 FOXO6 FOXP4 FOXRED2 FPR3 FRMD1 FRMD5 FRMD8 FSCN1 FSTL3 FXYD1 FXYD2 FZD1 FZD2 FZD5 FZD7 FZD9 FZR1 G6PC3 G6PD GAB2 GABRE GADD45B GAL3ST1 GALNT17 GALNT2 GAS2L1 GAS7 GASK1B GATAD2A GATAD2B GBGT1 GCGR GCK GDI1 GDNF GET3 GFOD2 GFRA1 GFUS GGA1 GIGYF1 GIPC1 GIPC3 GJB4 GJD3 GLB1L2 GLCE GLI3 GLIPR2 GLIS2 GLP1R GLT1D1 GMEB2 GMPPA GNA11 GNA15 GNAI2 GNAO1 GNB1 GNB2 GNG4 GOLGA2 GOLGA3 GOSR1 GPAT4 GPATCH3 GPIHBP1 GPR143 GPR153 GPR158 GPR173 GPR3 GPRC5B GPSM1 GPT2 GPX4 GRAMD1A GRAMD4 GRB2 GRB7 GREM2 GRHL2 GRIA2 GRID1 GRIK2 GRIK3 GRIK5 GRIN1 GRIN2D GRINA GRK2 GRK6 GRM1 GRM2 GRM4 GRM6 GRM7 GRXCR2 GSE1 GSK3A GSPT1 GSS GTF3C2 GTSE1 GUCD1 H1-0 H2AX H2BC21 HAPLN4 HAUS2 HAUS5 HAUS6 HCN2 HCN3 HCN4 HCRT HDAC10 HDAC2 HDAC7 HDGF HDGFL1 HDX HEG1 HELZ HEMK1 HEY2 HGH1 HHLA1 HIC1 HIC2 HIF3A HIPK2 HIVEP3 HLA-E HLF HMBOX1 HMG20A HMGA1 HMGXB3 HMX2 HNF4A HOMER2 HOXA6 HOXB6 HOXB9 HOXC10 HOXC11 HOXC4 HOXC6 HOXC8 HOXD13 HOXD4 HPCA HPCAL4 HPD HPSE2 HRH2 HRH3 HS3ST2 HS3ST5 HS6ST3 HSD17B14 HSF4 HTRA3 HTT ICA1 ICAM5 ICOSLG IFNL4 IGDCC3 IGF1R IGF2 IGF2BP1 IGF2BP2 IGLON5 IGSF9 IGSF9B IKZF1 IL12RB2 IL17REL IL1R1 IL27 IL2RB IL36RN ILF3 IMPDH1 ING5 INHA INHBB INKA2 INO80D INPP5J INPPL1 INSM1 INSR IP6K1 IP6K2 IPCEF1 IQSEC1 IQSEC2 IQSEC3 IRF4 IRF5 IRGC IRS1 IRX1 ISM2 ISOC2 ISY1-RAB43 ISYNA1 ITGA11 ITGA3 ITGAM ITPK1 ITPKB IVD JADE1 JAKMIP3 JAM3 JCAD JDP2 JOSD2 JPH3 JPH4 JUN JUNB JUP KAT5 KAZN KCNA3 KCNAB2 KCNAB3 KCNC1 KCNC3 KCNE1 KCNIP2 KCNJ10 KCNJ14 KCNK5 KCNN4 KCNQ4 KCNS1 KCTD10 KCTD13 KCTD17 KDM1B KDM2A KDM4B KDM5C KEAP1 KHDC3L KHSRP KIAA0513 KIAA0753 KIAA0930 KIAA1549L KIAA1671 KIAA2013 KIF13B KIF21B KIF6 KIFC2 KLC1 KLC2 KLF16 KLF2 KLF7 KLHL26 KLHL29 KLHL30 KLK4 KLK9 KMT2A KMT2B KMT2D KMT5A KMT5C KNDC1 KPLCE KPNA4 KPNA6 KPNB1 KRABD3 KRT2 KRT3 KRT31 KRT6C KRT77 KRT80 KRTAP10-4 KSR2 KY L1CAM LAMB2 LAMC3 LAMTOR1 LASP1 LCAT LCN1 LCOR LCORL LDAH LDLRAD2 LDLRAD4 LEMD2 LENEP LENG8 LEP LEPROTL1 LETM1 LFNG LGALS1 LGI3 LHFPL4 LHX5 LIF LIN28A LIN7C LMF1 LMNA LMTK1 LMTK3 LMX1B LOC728392 LONRF2 LPIN2 LPP LRATD1 LRCH4 LRFN1 LRP1 LRP10 LRP4 LRRC10B LRRC14 LRRC15 LRRC25 LRRC55 LRSAM1 LRTM2 LSG1 LSM4 LSMEM2 LSP1 LTB LTBP2 LTBP4 LTO1 LUC7L3 LUZP1 LY86 LY9 LYPD1 LYPD5 LYPLA2 LYRM9 LZTS1 MACROD1 MACROH2A2 MAF MAFA MAFB MAFF MAFK MAG MAGI1 MAGI2 MAGIX MANSC1 MAP1S MAP2K7 MAP3K10 MAP3K11 MAP4 MAP6 MAP7D1 MAPK15 MAPK3 MAPK4 MAPK8IP2 MAPK8IP3 MAPKAPK2 MAPRE3 MAPT MARCHF6 MARK2 MARK3 MARVELD1 MAST3 MATN1 MAU2 MBD6 MBP MCAT MCC MCF2L MCF2L2 MCOLN1 MCRIP1 MDFI MDGA1 MECP2 MED22 MED29 MEF2A MEF2B MEF2D MEGF6 MEGF9 MELTF MEN1 MEOX1 MEPCE MESD METAP1 MFN2 MFRP MFSD12 MGAT4B MGAT5 MGAT5B MGP MGRN1 MIB2 MICOS10 MIDN MIEF1 MIGA2 MKNK2 MLF2 MLLT1 MLLT6 MLST8 MMP14 MMP15 MMP17 MMP24 MMP25 MMRN1 MNT MOCS1 MOCS2 MORN1 MPP2 MPPED2 MPRIP MPZ MPZL1 MRAS MRC2 MRO MRPL12 MRPL4 MRPS18B MRS2 MS4A15 MSI1 MSLN MSN MSX2 MTA1 MTA3 MTCL2 MTF1 MTG2 MTHFR MTMR12 MTSS2 MUC1 MUC6 MVB12A MVB12B MVK MXD3 MXI1 MYBBP1A MYBPC1 MYH7B MYH9 MYLK MYLK2 MYO18A MYO1C MYO1D MYO9B MYOCD MYOD1 MYOG MYORG MYRF MYT1L N4BP1 N4BP3 NAA60 NAB2 NACC1 NALF2 NANOS1 NANOS2 NANP NAPA NAT10 NAT16 NATD1 NAV1 NAV2 NBEAL2 NCDN NCKAP5L NCKIPSD NCOA3 NCS1 NDEL1 NDOR1 NDRG1 NDRG3 NDST1 NDST2 NDUFA11 NDUFA8 NDUFB4 NECTIN1 NECTIN2 NEDD8 NEFH NEK9 NEURL1B NEUROD2 NFAM1 NFASC NFATC1 NFATC4 NFIA NFIB NFIC NFIX NFRKB NGB NGFR NHERF2 NHSL3 NICN1 NKAIN4 NKX2-1 NKX2-5 NLGN2 NLRC5 NMT1 NOG NOL4L NOL6 NOLC1 NONO NOP2 NOP9 NPB NPEPL1 NPPC NPRL3 NPTX1 NPTX2 NPTXR NPW NR1D1 NR5A1 NRARP NRBP2 NRG1 NRG2 NRGN NRROS NRSN2 NRXN2 NSD1 NSD2 NSMF NTM NTNG2 NTRK2 NTRK3 NUB1 NUCB1 NUP188 NWD1 NXN NXPE3 NXPH4 NYNRIN OAS2 OBP2B ODAD1 ODF2 OLFML2A OLIG1 OPA3 ORAI2 OSBP2 OSCAR OSMR OSR1 OTOP3 OTP OTUB1 OTUD4 OTUD6A OTX1 P2RX5 P2RY10 P2RY8 PABPC1L2A PABPC1L2B PACRG PACS2 PACSIN1 PADI1 PAK4 PALM PANX2 PARD3B PARP10 PARP9 PARVG PATZ1 PAX2 PAX5 PBX2 PBX3 PCARE PCBP4 PCCB PCDH1 PCDH19 PCDHGA1 PCDHGA10 PCDHGA11 PCDHGA12 PCDHGA2 PCDHGA3 PCDHGA4 PCDHGA5 PCDHGA6 PCDHGA7 PCDHGA8 PCDHGA9 PCDHGB1 PCDHGB2 PCDHGB3 PCDHGB4 PCDHGB5 PCDHGB6 PCDHGB7 PCDHGC3 PCDHGC4 PCDHGC5 PCGF2 PCP4L1 PCSK4 PCSK6 PCYT1B PCYT2 PDE12 PDE1B PDE2A PDE4A PDE4C PDE7A PDGFB PDGFRB PDPK1 PDPN PDRG1 PDXK PEA15 PEAK3 PECAM1 PELI3 PEMT PES1 PEX6 PFKFB3 PFKFB4 PFKL PFN2 PGAP6 PGBDF PHACTR1 PHACTR4 PHC1 PHETA1 PHF2 PHF21A PHF21B PHF8 PHKA2 PHKG2 PHLDA3 PHLDB3 PHOX2A PI4K2A PIANP PID1 PIDD1 PIGU PIM3 PIP5K1C PITPNM3 PITX1 PKIA PLA2G2F PLA2G4E PLA2G6 PLAGL2 PLCB2 PLCH2 PLD3 PLEC PLEKHA6 PLEKHA7 PLEKHG2 PLEKHM3 PLEKHO2 PLIN4 PLPP7 PLPPR2 PLSCR3 PLTP PLVAP PLXNA1 PLXNA3 PLXNB2 PLXND1 PMF1 PMPCA PNCK PNKD PNLIPRP3 PNMA3 PNPO PODXL2 POFUT2 POGLUT3 POLM POLR2F POLR3H POM121 POM121L12 POU2F2 POU2F3 POU3F1 POU6F1 PPARA PPARD PPARGC1B PPDPF PPFIA3 PPFIBP1 PPM1F PPM1H PPP1R10 PPP1R11 PPP1R12B PPP1R12C PPP1R14B PPP1R16B PPP1R1A PPP1R27 PPP1R9B PPP2R2A PPP4C PPP6R2 PRAF2 PRCC PRDM12 PRDM16 PRDM8 PRELID3A PRELP PREX1 PRICKLE4 PRIMA1 PRKACA PRKCA PRKCD PRKCQ PRLR PRNP PRODH PROK1 PROM2 PRR12 PRR15 PRR29 PRR30 PRRG2 PRRT1 PRRT2 PRRT4 PRSS22 PRSS8 PRX PSAPL1 PTBP1 PTCD1 PTGFRN PTGIS PTMS PTP4A2 PTP4A3 PTPN1 PTPN14 PTPN18 PTPRN2 PTPRS PTPRT PTPRU PUDP PXMP2 PXN PYCR1 PYCR3 PYY QRICH1 QSER1 QSOX2 R3HCC1 R3HDM4 RAB11B RAB22A RAB26 RAB34 RAB35 RAB39A RAB3C RAB3IL1 RAB43 RAB44 RAB5C RAB6A RABEP2 RABL6 RAC1 RAC3 RAD21 RAD23A RAD51B RAD54L2 RAD9B RAI1 RALGPS1 RANBP3 RAP1GAP2 RARA RASA4 RASD1 RASD2 RASGEF1C RASL10B RASSF2 RASSF5 RAVER1 RAX2 RBBP8NL RBCK1 RBFA RBFOX3 RBMXL1 RBP5 RCAN3 RCBTB1 REEP4 REEP6 RELT REM2 REPIN1 REXO1 RFNG RFX1 RGMA RGS12 RGS19 RGS3 RGS5 RGS6 RGS9BP RHBDD2 RHOB RHOG RHOU RHPN2 RIC8A RIMS4 RIN1 RING1 RIPK1 RLBP1 RNASE13 RNASE7 RND2 RNF126 RNF141 RNF157 RNF169 RNF185 RNF213 RNF222 RNF32 RNF5 ROBO4 ROR1 RPL13 RPL28 RPS24 RPS6KA2 RPS6KL1 RPTOR RREB1 RRP12 RTBDN RTF1 RTKN2 RTL8C RTN2 RTN3 RUNDC3A RUNX3 RUSC2 RXRB RYR1 RYR2 S100A5 SACK1H SALL2 SALL3 SAMD12 SAMD4B SAPCD2 SARM1 SASH3 SBF1 SBK1 SCAF1 SCAMP4 SCAMP5 SCARF2 SCD SCLY SCN1B SCN2B SCN4B SCN8A SCRT1 SCRT2 SCUBE3 SDC1 SDC3 SDF4 SDK1 SDK2 SEC11A SEC14L1 SEC16A SEC61A2 SELENOI SELENON SELENOW SEMA4G SEMA5B SEMA6C SEMA7A SEPTIN1 SEPTIN5 SEPTIN9 SERINC2 SERPINB9 SERPINE1 SESTD1 SETD1B SETD4 SEZ6L2 SFN SFRP5 SFXN3 SGMS2 SGPL1 SGPP2 SGSH SGTA SH2B1 SH2D3A SH3BP1 SH3BP5L SH3GL1 SH3PXD2A SH3PXD2B SH3TC2 SHANK1 SHANK3 SHC1 SHISA2 SHISA5 SHISA6 SHISA9 SHISAL1 SHOX SHTN1 SIGLEC12 SIGMAR1 SIK1 SIK3 SIN3B SIPA1L1 SIRPA SIRPB2 SIRT2 SIRT3 SIT1 SIX2 SIX5 SKOR1 SLC10A3 SLC10A7 SLC11A1 SLC11A2 SLC12A4 SLC12A5 SLC12A6 SLC12A7 SLC16A2 SLC22A13 SLC22A14 SLC23A2 SLC24A2 SLC25A1 SLC25A23 SLC25A25 SLC25A26 SLC25A35 SLC25A39 SLC25A42 SLC25A53 SLC26A9 SLC29A4 SLC30A2 SLC30A3 SLC31A1 SLC32A1 SLC35C1 SLC35E1 SLC35F1 SLC36A1 SLC39A14 SLC39A3 SLC43A1 SLC43A2 SLC45A3 SLC45A4 SLC48A1 SLC4A2 SLC52A3 SLC6A17 SLC6A9 SLC7A1 SLC7A2 SLC7A5 SLC7A8 SLC8A2 SLC9A8 SLCO2B1 SLIT1 SLIT3 SLITRK1 SMAD3 SMAD6 SMC1A SMG5 SMG7 SMPD3 SMTN SMURF1 SNCB SNPH SNRNP27 SNRNP48 SNRPB SNX1 SNX20 SNX21 SNX29 SNX8 SOD3 SORBS3 SORCS2 SOX1 SOX10 SOX11 SOX12 SOX13 SOX3 SP2 SP7 SPATA2 SPATA31H1 SPATA33 SPECC1L SPEG SPG7 SPHK2 SPI1 SPINT1 SPN SPOCK2 SPOUT1 SPRN SPRY4 SPRYD3 SPTB SPTBN4 SPTSSB SRC SRCIN1 SRD5A1 SRGAP3 SRRM3 SRRM4 SS18L1 SSBP3 SSC5D SSH3 SSR1 SST ST14 ST3GAL2 ST3GAL3 ST6GALNAC4 ST8SIA3 ST8SIA5 STAC STAC3 STARD3 STAT5B STK16 STK17B STK35 STK40 STMN3 STON2 STUM STX10 STX12 STX1A STX1B STXBP1 STXBP2 SUFU SUGP2 SUMF2 SUN2 SURF4 SUSD4 SUSD6 SVOP SYN2 SYN3 SYNGAP1 SYNGR1 SYNGR2 SYNPO SYP SYS1 SYVN1 SZT2 TAB1 TAB3 TACC1 TACC3 TAF6L TAFA5 TAGLN TAL1 TAMALIN TAOK3 TBC1D13 TBC1D14 TBC1D16 TBC1D22B TBC1D24 TBC1D25 TBC1D3F TBX1 TBX10 TBX3 TBX6 TBXT TCAP TCEANC2 TCF7L2 TEC TECPR2 TEF TESK2 TET3 TEX261 TFAP2B TFAP4 TFCP2L1 TFE3 TGFB1 TGFB1I1 TGFBR3L TGM2 TGM5 THPO THSD4 THTPA THY1 TIMCC TIMM10B TINAGL1 TIPE1 TIPE2 TJAP1 TJP2 TLCD3A TLE3 TLX1 TLX3 TMC6 TMCC1 TMCC2 TMED8 TMEM109 TMEM119 TMEM120B TMEM121B TMEM127 TMEM129 TMEM139 TMEM145 TMEM151A TMEM151B TMEM161A TMEM163 TMEM164 TMEM178A TMEM178B TMEM179 TMEM184A TMEM185A TMEM198 TMEM201 TMEM222 TMEM259 TMEM268 TMEM63A TMEM63C TMEM79 TMEM86B TMEM87B TMEM92 TMEM94 TMUB2 TNFRSF11A TNFRSF1B TNFRSF8 TNFSF12 TNFSF14 TNFSF4 TNNT3 TNRC18 TNRC6B TNS1 TNS2 TNS4 TOLLIP TOM1L2 TOR1AIP2 TOR2A TOX TP53I11 TP53INP2 TP73 TPCN1 TPCN2 TPD52L3 TPM2 TPM3 TPP1 TPPP TPSG1 TRABD2B TRAF1 TRAF3 TRAF6 TRAF7 TRAM2 TRAPPC14 TRARG1 TRIM17 TRIM25 TRIM26 TRIM27 TRIM29 TRIM37 TRIM38 TRIM46 TRIM67 TRIOBP TRMT5 TRMT61A TRMU TRPC7 TSC22D4 TSHR TSHZ3 TSNARE1 TSPAN11 TSPAN17 TSPAN32 TSPAN33 TSPAN9 TSPOAP1 TSPYL2 TSTD2 TTBK1 TTC23 TTC38 TTLL12 TTLL3 TTYH3 TULP1 TUSC1 TXNRD1 TXNRD2 U2AF2 UAP1L1 UBALD1 UBAP1 UBE2H UBE2I UBE2M UBE2Q1 UBR2 UBTD1 UBTF UBXN11 UCK1 UFC1 UGGT1 UGT1A8 UHMK1 ULK2 UNC13A UNC13D UNC5A UNC5B UNK UPF1 UPK3B UPK3BL1 URGCP USF2 USH1G USP2 USP20 USP21 USP35 USP5 VAC14 VAMP2 VASH1 VEGFA VGF VIPR2 VKORC1L1 VPS26B VPS37B VPS37C VPS51 VPS53 VRTN VSTM2L VTCN1 VWA1 VWA5B2 WASF2 WDR1 WDR45B WDR5 WDR81 WDR82 WDR86 WDTC1 WFIKKN2 WNK2 WNT1 WNT3A WNT7B WSCD1 WSCD2 WWP2 XIRP1 XKR4 XYLB XYLT1 YBX2 YIF1B YPEL3 YWHAG ZBTB39 ZBTB4 ZBTB47 ZBTB7A ZBTB7B ZC3H12C ZC3H18 ZC3H7B ZC3HAV1 ZCCHC24 ZDHHC18 ZDHHC19 ZDHHC22 ZDHHC3 ZDHHC8 ZFAND3 ZFP36L1 ZFPM1 ZFR2 ZFYVE1 ZIC1 ZIC4 ZMIZ2 ZMYM3 ZNF213 ZNF250 ZNF324B ZNF34 ZNF362 ZNF385A ZNF395 ZNF492 ZNF496 ZNF512B ZNF516 ZNF562 ZNF579 ZNF580 ZNF585A ZNF587B ZNF609 ZNF618 ZNF641 ZNF652 ZNF653 ZNF668 ZNF687 ZNF704 ZNF710 ZNF747 ZNF777 ZNF81 ZNF827 ZNF862 ZNRF3 ZSCAN30
